Gene lists read by software from the paper's tables and supplementary files (Rummagene). Names were converted to human gene symbols, whatever the organism studied; row order is not kept.

Genes (6): STAT4, STING1, TRAF3, ERN1, UNC93B1, SOCS1
Column: v2.xml-Table_1-Disorder

Genes (6): TNFRSF1A, JAK1, MEFV, PIK3R1, UBA1, STING1
Column: v2.xml-Table_2-Gene

Paper: PMC13282082
